Paper: PMC4951246
Source: Rummagene, which extracts columns of genes from supplementary tables. Genes are given as human symbols even where the study used another organism, and not in the table's order.

Column: oncotarget-07-17737.nxml--Gene_Name
Caption: by TTP over-expression, notably Pim-1 and IL-6, are shown in Figure 6 and Table **3**  RNA-sequencing intensity dataCDCA7MMP7B2MDNAJC8H3F3ARPS27CCND1ANGCD47SERPINB1BOP1ATICCTXN1CDC2MYCCEBPAPCNAPCAFTNFRSF12ACDK6PERPIL11CD58NFIBMTSS1GSPT1MSNGSK3BCD9CYP3A5CD55CD59CEACAM1TGFB3ESAMMAP3K8IL6SGKGDF15VEGFACEACAM8PIM1
Genes (41): ATIC GSPT1 CEBPA IL11 PCNA CCND1 PIM1 CD59 B2M CEACAM1 SERPINB1 CDK6 H3-3A TGFB3 IL6 CD9 CD47 CEACAM8 KAT2B GDF15 MMP7 NFIB MTSS1 DNAJC8 MSN SGK1 VEGFA CD55 CYP3A5 CD58 GSK3B BOP1 PERP CTXN1 MYC RPS27 MAP3K8 ANG ESAM CDCA7 TNFRSF12A
